Paper: PMC4824005
Source: Rummagene, which extracts columns of genes from supplementary tables. Genes are given as human symbols even where the study used another organism, and not in the table's order.

Column: v1.xml-Table_1-Symbol
Genes (18): CD34, EMD, SHC1, NECTIN3, KIAA1217, LSR, INPPL1, ERRFI1, LURAP1L, EFNB1, ERBB2, EIF2A, MET, PKP4, PTK2, JAK1, AFDN, TANC2
